Paper: PMC6284748
Source: Rummagene, which extracts columns of genes from supplementary tables. Genes are given as human symbols even where the study used another organism, and not in the table's order.

Column: oncotarget-09-36379-s002.xlsx-243_Drug_166_target_pairs-Unnamed_2
Caption: pair. A list of each drug and gene pair can be found in a **Supplementary Dataset 1**
Genes (25): BCL2, FDPS, PIK3CA, PDPK1, PIK3CB, ATIC, VEGFA, PIK3CG, PARP1, PDGFRA, TUBB, PDGFRB, MTOR, RAF1, TUBB1, RRM1, DPYD, BRAF, PIK3CD, PTGS2, ABL1, TYMS, KDR, GART, ERBB2

Column: oncotarget-09-36379-s002.xlsx-243_Drug_166_target_pairs-Unnamed_3
Caption: pair. A list of each drug and gene pair can be found in a **Supplementary Dataset 1**
Genes (18): TUBB, ATIC, BCL2, DPYD, KDR, RRM1, BRAF, ERBB2, TYMS, PDGFRA, FDPS, PDPK1, ABL1, MTOR, PIK3CD, GART, PARP1, RAF1

Column: oncotarget-09-36379-s002.xlsx-243_Drug_166_target_pairs-166_target_pairs
Caption: pair. A list of each drug and gene pair can be found in a **Supplementary Dataset 1**
Genes (21): KDR, ATIC, BCL2, RAF1, MTOR, RRM1, ERBB2, ABL1, TUBB, DPYD, FDPS, PDPK1, PARP1, PIK3CD, GART, PDGFRB, PDGFRA, PIK3CB, PTGS2, BRAF, PIK3CA

Column: oncotarget-09-36379-s002.xlsx-243_Drug_166_target_pairs-Unnamed_5
Caption: pair. A list of each drug and gene pair can be found in a **Supplementary Dataset 1**
Genes (25): MTOR, TUBB, PIK3CA, PARP1, BCL2, TUBB1, PTGS2, RRM1, PIK3CD, PDGFRA, ATIC, PDGFRB, PIK3CG, DPYD, PIK3CB, RAF1, EGFR, ERBB2, BRAF, KDR, PDPK1, TYMS, VEGFA, GART, FDPS
